Paper: PMC7719697
Gene lists read by software from the paper's tables and supplementary files (Rummagene). Names were converted to human gene symbols, whatever the organism studied; row order is not kept.

Column: fgene-11-586602.nxml--Gene; Data_Sheet_2.xls-S-Table_20_-_Overall_Analysis-S-table_20_Overall_analysis_performed_by_GEPIA_for_20_cancer_subtypes_see_text_for_more_info
Caption: found to be frequently deferentially expressed in all cancer types analyzed in this work (**Table 1**)  Table listing the 47 most frequently expressed DEG found between all analyzed cancer types, and their topological properties in the PPI-networks, when appliedANLNASPMATAD2ATF3BIRC5BUB1BUB1BCDC25ACDCA5CDK1CENPECENPFCEP55CTHRC1CYBRD1DEPDC1ECT2EZH2FERMT2GINS2HELLSHHIPHMMRKIF11KIF20AKIF2CKLF4LIFRMAD2L1MCM6METTL7AMT1EMT2ANDRG2NEK2PBKPLPP3PRC1PRR11RCAN1RRM2SELENOPSOX4TOP2ATPX2UBE2CZBTB16
Genes (47): CENPF, SELENOP, NDRG2, MCM6, ZBTB16, TPX2, MT2A, BIRC5, HELLS, PRC1, RRM2, CYBRD1, CDK1, MAD2L1, KIF20A, PBK, HHIP, CEP55, DEPDC1, CDC25A, KLF4, FERMT2, TOP2A, BUB1B, UBE2C, ATAD2, NEK2, GINS2, CDCA5, RCAN1, ATF3, CENPE, ECT2, ANLN, LIFR, SOX4, CTHRC1, PRR11, TMT1A, ASPM, MT1E, BUB1, PLPP3, KIF11, KIF2C, HMMR, EZH2

Column: Data_Sheet_2.xls-S-Table_19_-_N3O_Top_Features-Unnamed_1
Caption: or, as is the case of RNA-seq, did not pass our read cut-off amount. **Supplementary Tables 1**  Click here for additional data file
Genes (19): AGR2, S100P, VEGFD, FOXF1, APOC1, MARCKSL1, CDH3, KIF4A, MFAP2, TRIM29, TOP2A, CEACAM5, TRIB3, AURKA, ABCA8, CA9, CCNB2, GINS1, FAP
